Paper: PMC4761227
Source: Rummagene, which extracts columns of genes from supplementary tables. Genes are given as human symbols even where the study used another organism, and not in the table's order.

Column: v1.xml-Table_1-Gene_Name
Genes (39): MMP24 SLC22A15 ADGRF1 COL27A1 RAB35 RAB41 ANKRD31 ZNF844 PCDHGA12 VN1R5 ASB18 OR6C3 ST7L DNAH1 ICAM4 TEX261 NIPAL1 GBGT1 PHTF1 SEC14L6 ATAD3C TM4SF20 GCNT2 KLHL34 CYB561D1 FPR3 TMEM14B ZNF382 OR2A2 FAM186A TMEM42 ZNF333 ZNF234 BPIFB3 DRICH1 PCDHB6 ZNF177 PHF7 SLC10A3

Column: v1.xml-Table_2-Gene_Name
Genes (8): TTC16 PCDHB6 TMEM14B TEX261 SLC10A3 ST7L GCNT2 ADGRF1
